Paper: PMC11590348 (part 2 of 2)
Gene lists read by software from the paper's tables and supplementary files (Rummagene). Names were converted to human gene symbols, whatever the organism studied; row order is not kept.

Column: 12958_2024_1324_MOESM3_ESM.xlsx-CytoscapeInput-edges-blue_ST1-Unnamed_1; 12958_2024_1324_MOESM3_ESM.xlsx-CytoscapeInput-edges-blue_ST1-Unnamed_5
Genes (911): SELE, PRKD3, KCTD9, GSDMB, RHOU, KCTD4, FOXJ2, ZC3H12A, RHBDD2, SNX12, PIK3AP1, PLAAT4, PAGE1, DLX5, AVL9, BCL6, FANK1, DUSP1, COMP, TMEM220, PPP1R15A, ZCCHC2, SMPDL3A, SCG2, LY6D, PLEKHA6, ISLR2, KRT23, NECTIN4, MGAT5, EML2, TPPP, SH3PXD2A, SYDE1, PHYHIP, VEGFA, ZNF114, FLT1, EPHB6, GABARAPL1, PPL, SCN2A, BRWD3, FAM13C, HMOX1, MOB3A, ZNF555, MAP3K9, NEDD4L, GSE1, CCSAP, ATG7, EAF1, RNF185, MIDEAS, GRIK2, ANXA6, RANBP10, STON2, NR2C1, PIP4K2A, ANKRD37, NFKBIA, GPR17, B3GNT2, PFKFB3, NFKBID, GSTA4, PLBD1, LRRC32, SRPK2, ZFAND5, PLPP6, CPOX, MS4A4A, ELMO1, TNFAIP2, RAB3D, PRKAR1A, GLUL, AP3S1, FABP4, TIMM29, MACC1, FBN2, B4GALNT2, CNOT8, IPPK, TES, C6orf89, NSMAF, PTPN1, MEPE, TLCD5, TRIM58, CKMT2, SUV39H1, P2RY2, NAGK, RAPH1, CPEB4, SLC18B1, SFXN3, FXN, KYAT1, NTRK2, EPM2A, PMEL, GNPTG, MAP3K8, STEAP3, BICD2, DDIT4L, POLR2H, GALNT2, BTD, TUBA4A, ECM1, PLEKHO2, BCAT2, APMAP, SNX33, SCD, TMEM184A, PPP2R2C, MRS2, RBM22, IL37, STK24, CDO1, SNX9, SRXN1, IBSP, TMEM107, CRCT1, MBD1, PREP, ATP9B, CORO2A, SOX7, RFK, SLC16A3, CEMIP2, DARS1, KIR2DL4, PLAAT3, TMEM106C, SEMA4B, ZNF703, FAM120A, FAM120AOS, SPESP1, SEMA3D, BRAF, TMEM138, FKBP2, PRSS8, GALE, FAM20B, SERPINB9, SDSL, RIMKLA, RARRES1, FGF9, MAN1C1, MICAL3, ICOSLG, DCP2, TIPE1, SLC2A14, ITGA5, TRPV6, APOL4, REEP4, PADI1, PTBP3, PTTG1IP, ARMH4, SEMA6A, NCEH1, MIIP, MB21D2, SSR1, QPCT, HERPUD2, CEP72, PLAAT2, PDCD6IP, SLC2A3, PLCXD2, LYPD3, MXI1, RNF19A, TMCC2, UBC, UFD1, ERP44, EPHB4, ARLN, CYB561A3, COQ9, PKM, RGS16, STYK1, FRMD6, GMPR2, KHDRBS3, MAD2L2, SNAPC1, DESI2, MME, APBB2, ZDHHC16, SHC3, SFMBT1, CSNK1E, FAM107B, KCTD10, RALGPS1, GRHL3, KCNMB4, PFKL, DNAJC1, SLC16A1, LRIG3, PFKP, STRN, KMT2E, MXD1, TMT1B, COIL, UBALD2, ARHGEF4, CALM1, C5orf46, SLC35F2, PAK2, SDF2L1, IL13, UBL4A, ELL, MRI1, TECR, ICA1, JPH1, COG4, APBB3, RMDN3, SLAMF1, NOX1, BTNL9, LIN37, HMGN2, CCDC127, NEK6, HECA, ASAH1, LTF, PISD, FOXRED2, DIO2, TACC1, SMIM43, ZBTB4, CYB5R1, CX3CR1, TACR3, STK11IP, POFUT4, AMOTL2, ZNF215, RRAGC, PTPRR, ZMYND8, MID1, SOX6, KLHL42, NOS2, DONSON, HSPA9, ZNF554, IDE, CEBPA, SLCO2A1, FAM124B, MTCH2, CSRNP1, SLC11A2, EPS8L1, DOCK8, SRSF9, SREBF1, DEPP1, PSMG3, EDEM2, CTLA4, GAPDH, KDM4A, MBD2, VTCN1, SLC28A1, SPAG4, IPMK, QSOX1, HSD11B2, LRP2BP, NFIL3, EGLN1, CELSR1, SLC6A8, LIN54, CSHL1, RNF150, SIGLEC6, PRKCH, NOD2, SCN11A, CARD16, ELL2, FPGS, RCOR2, CLC, ZNF157, KCNIP3, TRAK2, SNAI1, BACH1, UPK1B, KDM3A, EBI3, ITPR3, PLEC, CIMAP3, H1-6, GBE1, LDHA, ITPRIP, NOCT, VCP, RNF149, F11R, EPHX3, PMAIP1, PTPN12, INPP5B, SEMA7A, HEXB, LACTB, PRRG1, SLCO4A1, TRPM6, RRS1, GOT1, CRLF3, LONRF2, GRHL1, S1PR3, TSC22D2, PEA15, CAPN11, ZNF581, ATP1A1, NT5E, SEC22C, YWHAZ, DNM2, ZNF331, NLRP2, BMPR2, TRIM14, KLF3, PAPPA2, ITPRID2, SERTAD4, PRKAB2, PTPRU, KRT17, CCDC50, MED13L, GAP43, DNAJB6, MLH1, RBM3, TMEM102, PARL, RIN2, GALK1, ANK3, LCP1, SYNPO2L, TMEM38B, ALKBH5, SOD1, ZC2HC1A, EXOC2, INHBA, PFKFB4, ALPK3, HK1, WFS1, SYT17, SH3RF1, XPR1, FRMD4A, CLDN1, SIRT7, DACH1, CYP8B1, UBE2D4, CLTC, JUP, TKT, ZFAT, SMURF2, HPS3, SPON2, DUS2, ADORA2A, VIT, PRRG3, SLC2A5, SOCS2, SFR1, DYRK2, DAB2, PKP2, OCRL, KIF2A, PLPP5, INHA, S100A3, MFF, HDHD2, PARD3, FXYD3, SPTLC3, CLIC3, APIP, NANS, OXSR1, POSTN, PACRGL, DDA1, FAM184A, SH3BP2, TUSC1, CYREN, MAT2A, MIF, SEMA4C, UBE2Q2, RAB25, TMPRSS3, GCLM, PCP4, MTFP1, XPNPEP2, MAFF, MCCC2, CAP2, SYNJ2, NPNT, HILPDA, ALDOA, ZFP41, LRRC8A, RHOB, TSPAN15, SLC25A30, KLHL12, ST7, CRKL, SLC60A1, GPER1, SLC38A3, P4HA1, SLCO2B1, FAM156A, YTHDC2, UGP2, SWAP70, SLC68A1, RALYL, BTBD3, GORASP2, ARRDC3, UBASH3B, ZBTB2, CYTH3, HTRA4, PIK3R1, PDHA1, VSNL1, DOCK1, WWC3, ANXA4, DSN1, CPLANE1, PRRG4, ENG, SLC2A12, SMARCA1, AQP1, CHKA, KIF17, MMD, SERPINE1, RAB17, TMEM168, SASH1, WBP1L, VEGFC, RASSF8, SUPT7L, RUSC2, PDE5A, DDX5, HEXA, WWTR1, SLC52A1, SAV1, LSR, FAM43A, USP25, PATJ, EID1, EFNB1, GDPD3, OR51B2, HPCAL1, ALDH4A1, MGAT3, GSTA3, CYP26A1, CNNM4, SCARB1, GPR146, BCAR3, SIPA1L1, MIDN, ZNF395, SEC23A, DNAJB2, ARPC5, LIMCH1, YPEL4, IL1RAP, PLIN2, H2BC21, LEPROTL1, MAPK8, PSMC5, PAWR, TPRG1L, IGSF3, ESRRG, ERCC6, MTSS2, ZFP36L1, TNR, HMGB3, LRATD2, BASP1, SERPINA3, STRADA, LANCL1, ARL4C, SLC20A1, KCNK5, MYO1A, NDRG1, PPP1R12C, GPX3, TOR1B, MAK, SH3BP5, IER3, PDLIM2, GALNT18, C12orf75, KRT20, RNF24, SAR1A, LSS, RIOK1, MLPH, PGK1, ARSK, NDEL1, RHOF, TMTC4, ELF4, PTHLH, ZP3, PCBD1, CFAP263, TPI1, CBR1, SLC9C2, CSNK2A2, VMA22, SRPX2, GSK3B, CYP2J2, MYO7B, TSPAN3, FANCE, TPBG, KRT15, MAP2, MSRB2, LIMK1, NUFIP2, HIBADH, TGM2, DSP, SLC4A4, CLINT1, LIMD1, PTP4A1, PLPP3, DDR1, CAP1, PROM2, HCAR2, KLF4, AK4, TBC1D22A, WDR11, ZNF175, STRIP2, ASTE1, ILF2, EPHB3, KCTD3, VDR, ERGIC1, MACIR, PLOD2, ESRP1, PAM, HSD17B1, SDC4, TSC22D1, THSD4, FGD6, LAIR2, SLC30A10, PHACTR2, TMEM178A, UBAP1, ASPHD2, ZNF614, TLE6, MLLT10, PIGX, IL36RN, TXNRD1, PPP1R35, CYRIA, KATNIP, LSM10, TRAM1L1, OR2W3, SERTAD2, SPRY3, KIAA1217, HADHA, HINFP, PPP2R5A, EPHA1, IDS, NNAT, KLHL3, BHLHE41, NAXD, G6PC3, PKD2, RBBP4, IFNAR1, NARF, HTRA1, KIF1B, POU6F2, TRIM40, MOB3C, USP46, GATA3, KIT, RDH13, GUCA2A, LHX2, GSTA5, ATG12, OTUB2, GPT2, PROCR, RETREG1, LHFPL1, RASL11B, SPATA9, DYNLL1, CST6, SYN3, PSMD8, SPOCK2, ERLIN1, PIM2, NEK11, ELF3, AP1M2, GSTZ1, C9, OXGR1, IPO13, ERO1A, CCR7, TAB3, HMGN3, HK2, SRD5A1, PPP1R3B, CYP4V2, SEPHS1, SLC17A5, VASN, SCMH1, CSF2RB, TREM1, ENO2, OPRK1, MTUS1, L1CAM, CALM2, PDLIM4, FKBP1A, ARID3A, BNIP3L, PIK3CB, PJA1, FLNB, STK17B, ERRFI1, P4HA2, KCNK1, MORC4, ING1, PTGIS, P3H2, ZNF135, JPH2, EIF4H, BNIPL, TSPYL2, IL27RA, PNRC2, COG3, FHL2, DNASE2, CCNB3, HERPUD1, ARNT2, RAB8B, SLC11A1, C16orf46, PPEF1, LEP, MED12L, SLC19A3, SLC1A6, DEGS1, DUSP4, NFE2L2, KRT19, TTI1, CRH, CERS4, RAB39A, PCCB, CEBPG, EFHD1, PDCD4, FOSL2, CRYAB, GREM2, BTG2, SARAF, HSPA2, GFOD2, CDKN1B, EFNA1, KLF11, DYNC2I1, COL17A1, LRRC42, TMEM179B, GLIS3, DAB2IP, CXXC1, NLRP7, BHLHE40, MAGEA6, HACL2, LRRC1, GSN, TRAF3IP2, KLRD1, EFHD2, CP, S100A6, LTBP1, SDHA, MFN2, GPCPD1, PGRMC1, OSMR, HEY1, HS6ST1, TDRKH, SLC10A1, HNRNPA0, MAML2, STC2, FKBP8, EZR, PPP1R16B, SLC35A2, RDH10, ORMDL1, TMCC3, IGSF8, PSEN2, KCTD11, TNFRSF10D, MTMR4, TMEM139, MTHFD1L, HLA-E, GPR32, SLC25A27, RAB15, FAR2, VAMP8, TMEM45A, VWCE, UBB, RASEF, WWC1, AKAP13, CHST10, SUN2, LANCL2, SH3BGRL2, LONRF1, RCAN1, TMEM59, SLC2A1, CLCN5, STAT5A, PRELID2, OR51B4, SLC35A3, NEURL1, RMC1, LBH, CA4, PLEKHA1, GADD45G, FBXO22, TNFAIP8, EIF1AD, CLIC4, SNX27, GSTK1, TGM1, LYN, CYP11A1, NPC1, ZNF132, SET, IFT25, SCNN1G, SDF4, MYOF, SH2D3A, INSIG1, WDR91, TNIP2, PDE7B, NRIP1, IRF2BPL, ZFYVE26, OR51B5, GCNT4, TBC1D9, FOXJ3, PDK1, FSTL3, TRIP10, ARL5B, DNAH11, SLC60A2, TRIM24, MYCN, NEBL, SMCR8, JUNB, CDK19, ST3GAL4, ASAP2, HNRNPK

Column: 12958_2024_1324_MOESM4_ESM.xlsx-ST2-Table_S4_The_GPCRs_list
Genes (276): GPR12, TAS2R10, NPBWR1, TAAR2, ADRA1D, FSHR, F2RL1, TAS2R8, ACKR5, OPN1MW, HTR2A, OPRM1, GRM3, MC4R, FZD7, GLP2R, NPY2R, CCRL2, SSTR3, MRGPRF, TAS2R13, CXCR6, CXCR4, TAS2R16, P2RY12, FFAR3, HRH2, PTGDR, QRFPR, ADRB1, GPR63, ADGRB2, CCR6, CCR7, BDKRB2, GPR26, TAAR6, MTNR1A, GALR3, OPN3, CASR, ADRA1B, GPR6, MC1R, CYSLTR2, TAS1R1, HRH1, GPR18, PTGER1, AVPR1A, GPR19, GPR52, F2R, GPR33, MC5R, SSTR4, FZD10, GPR31, GALR1, FPR1, GPR21, ADRA1A, FPR2, RRH, ADGRG5, RGR, GPR75, LGR6, ADGRF1, GHSR, PTH1R, ADORA3, SSTR2, TAAR1, ADORA2B, CCR9, TAS1R2, GPRC5C, GPR17, TAS2R1, OPRK1, AVPR1B, MRGPRX2, NPFFR2, DRD4, ADRB3, GRM7, GRM4, EDNRA, GPR32, TAS2R7, RXFP3, CHRM4, MAS1, ADGRL4, CCKBR, UTS2R, LPAR6, NMBR, DRD1, PTGER4, GPR87, GPR3, RHO, LPAR5, GABBR1, CMKLR2, GPR78, SSTR5, GALR2, ADGRB3, HTR1B, FZD6, ADGRL2, CYSLTR1, GPRC6A, ADGRF5, GPRC5D, AGTR2, GLP1R, GPR84, KISS1R, OPRD1, ADRA2B, PTGIR, CRHR2, HTR2C, FZD4, RXFP2, ADGRG4, TAS2R40, TACR1, MRGPRX1, CRHR1, CCR1, HTR1F, MC3R, ADORA2A, GPR35, DRD5, GPR61, GPR65, HRH3, TAS2R4, APLNR, OPN1LW, FZD8, GRM8, CCR2, GPR55, P2RY10, BRS3, NPY1R, CXCR5, ADGRL3, GNRHR, GPR62, GPR83, VIPR2, MCHR2, TACR2, SMO, AGTR1, ADGRE1, VIPR1, NMUR2, HTR1A, BDKRB1, GPR37L1, TACR3, CALCRL, MTNR1B, SUCNR1, CHRM5, LHCGR, OPN4, CHRM2, GRM1, FZD5, HCRTR1, LTB4R2, GPR132, MRGPRX3, GPR50, NTSR1, FZD3, AVPR2, GPR42, FZD2, PTAFR, HRH4, GHRHR, NPY5R, ADGRE3, GPR174, GCGR, TSHR, TAS2R14, P2RY14, ADGRF4, PTGER2, PTH2R, TAAR9, DRD3, ADGRV1, GPR183, MRGPRD, CELSR1, EDNRB, ADRA2C, CELSR2, ADGRF3, OPN1SW, TAS2R45, MC2R, HTR2B, HCAR3, FZD9, DRD2, TAS1R3, GPR161, HTR1D, CHRM3, GPR101, GRM5, ADORA1, FPR3, ADGRB1, OPRL1, OXGR1, CCR4, GPR15, CELSR3, GPR22, NPBWR2, SSTR1, CALCR, FFAR2, TAS2R5, TRHR, GIPR, MRGPRX4, CHRM1, HCRTR2, FZD1, ADRB2, C5AR1, GRPR, CCR8, OXTR, GPRC5B, GRM2, GPR173, TBXA2R, CCKAR, PTGFR, F2RL3, GPR39, CCR5, GPR82, VN1R1, TAS2R3, HTR1E, CMKLR1, ADGRL1, RXFP1, TAS2R9, ADGRG3, GPR25, GPR4, F2RL2, GPR20, GRM6, CCR3, FFAR1, ADGRE2

Column: 12958_2024_1324_MOESM5_ESM.xlsx-CytoscapeInput-edges-magenta-Table_S5_Interaction_weight_information_of_genes_in_the_magenta_module_of_the_GSE73374_dataset; 12958_2024_1324_MOESM5_ESM.xlsx-CytoscapeInput-edges-magenta-Unnamed_4
Genes (283): HPGD, CTPS1, AQP9, SASH1, RPL11, SVIL, ARHGEF6, RGS11, NRIP1, ARMC10, NINL, EPB41L2, ADAM20, LCP1, NECAB2, IRX2, BMPER, RPS17, KLF8, FASN, CDC42SE2, FBXL7, GPAT3, LRTM1, OLR1, ARHGAP12, DOCK3, GPR87, RPS27L, MMP19, SEC31B, FIS1, ADAM19, NECTIN4, ROR1, BAIAP2L1, IRS2, DSP, F11R, RCC2, PPARG, ARHGDIB, EEF2, KRT5, DUSP9, CNGA2, IL1RAP, NRN1, CNEP1R1, WSB2, MBNL2, PTGS2, PRC1, FHL2, OXSR1, MAPK8, STC2, ST7, KRT24, PLK2, GATA3, GPR148, KLF5, BIN2, ARHGEF11, CMIP, SPATA18, DAW1, MCCC1, CYB5R2, TAAR8, SETD3, LHX9, PRPSAP1, SIAE, SEPTIN7, PLBD1, ACSL3, G2E3, POPDC1, EGLN3, CLNK, NCOA1, PTGFRN, CCL20, HAS2, SARM1, RPL8, CDA, CSRP2, ENTPD6, MAPK1IP1L, TRIB1, PTHLH, PTK2B, ACKR2, QSOX1, JAK1, KRTAP10-7, TSPAN13, LIN28A, HS3ST3A1, LLGL2, HMOX1, LTBP1, BRI3, DSEL, EBP, IL17B, NOTUM, DMBT1, FAT1, PCDH7, PATJ, NOG, ESYT2, CXCR6, LYRM7, TEAD1, DAPP1, ENTPD2, TTC22, AOC1, ARRDC3, MAP3K21, S100A10, YBX3, IL17RE, DDRGK1, PPIA, ALOX5, WFDC11, COQ9, RASGRF2, GALNT3, TAOK3, TACSTD2, ITM2B, PTGES, KRT7, PGAP1, LRRC32, CHIC2, ADAM28, PDCD1LG2, TRIML2, SCAI, WDR45, HTRA4, CYB5R1, GPC4, LVRN, STC1, TMTC2, RNF217, FGFR1OP2, ACOT11, RASEF, CCNG2, TAMALIN, JUP, SNAI2, ESX1, APMAP, ZNF114, TPM1, CDC42EP1, VIT, OSR1, FERMT1, METTL8, UGCG, RNF19B, ISM2, TRIM29, SSH2, WBP1L, DSG2, MFAP5, CCNC, PORCN, MPZL1, FSTL1, EMP1, JPT1, GLIPR1, CEP68, TMOD3, ZNF440, LRSAM1, CLDN4, MED13L, ITPK1, FGFR2, DOCK5, NOS3, RNF144B, LAIR2, ANGEL1, DPP4, ATP13A4, GYS1, RPL38, DSC2, SFRP1, CD9, FBN1, CA2, TSPAN9, SSTR2, PALMD, UGP2, STAC3, UPK1B, EFNA1, MYOF, LRRC20, TES, RPS6, SCEL, FLT1, KRT19, REPS2, TGIF1, SDC4, RFK, MXI1, RHOU, ADGRE5, RUNDC1, OVOL2, KRTAP3-3, HMGB3, UBL3, JPT2, ART4, TNS4, LPCAT1, MME, CRKL, MAOA, AIF1, FSTL3, CMTM4, DHCR24, PRELID2, HEXB, ARL4C, TPBG, MKRN2, AXIN2, GRAMD1A, HNRNPC, RPS23, CDS1, GALNT6, TIAM1, SH3BP4, KANK4, ZFP2, ADAM9, ARHGEF5, RPL9, CCDC174, OXCT1, ERP27, CHML, ASPH, CXCL8, LSR, KCTD11, TRIM21, KDELR2, ABL2, PTN, DSC3, BRIP1, MRTFA, EFNA5, EPB41L3, HTRA1, CCR1, FN1

Column: 12958_2024_1324_MOESM5_ESM.xlsx-CytoscapeInput-edges-magenta-Unnamed_1; 12958_2024_1324_MOESM5_ESM.xlsx-CytoscapeInput-edges-magenta-Unnamed_5
Genes (283): PTHLH, NECTIN4, DUSP9, RHOU, DDRGK1, TNS4, PRELID2, KRTAP3-3, CCR1, EFNA5, GRAMD1A, CMIP, MED13L, GPR87, NCOA1, PDCD1LG2, SDC4, ERP27, AOC1, RPL38, LRSAM1, EMP1, WDR45, STC1, TAAR8, TMTC2, PTGES, SCAI, RASEF, METTL8, CDC42SE2, AXIN2, SIAE, ACOT11, MRTFA, CMTM4, RPS23, HPGD, ISM2, PTK2B, ART4, DSG2, ADAM28, PCDH7, OVOL2, ITM2B, LLGL2, UGP2, ST7, KRT24, SFRP1, YBX3, JAK1, RPS17, TMOD3, PPIA, NECAB2, FAT1, ESYT2, SETD3, PTGS2, MCCC1, ZSWIM8, KLF5, FN1, GALNT6, KRTAP10-7, FHL2, BAIAP2L1, VIT, CDA, OSR1, ACKR2, JPT2, CCNC, REPS2, RFK, AQP9, ARHGEF11, CTPS1, RPS6, LCP1, DPP4, SPATA18, CCDC174, BRI3, WFDC11, LRTM1, S100A10, TAMALIN, FBN1, IRS2, LIN28A, NINL, RPL9, KRT19, RUNDC1, CCNG2, ZFP2, ENTPD2, CSN1S1, NOTUM, TAOK3, TRIM29, KRT7, DHCR24, ARHGEF5, HEXB, ADGRE5, PALMD, PRC1, TPM1, IL1RAP, MAPK8, MKRN2, RASGRF2, BIN2, KCTD11, KRT5, GPC4, CRACDL, IRX2, OXCT1, GATA3, GALNT3, OLR1, ESX1, RNF144B, SSTR2, MAOA, MFAP5, MBNL2, RPL11, PTGFRN, RGS11, F11R, DOCK5, COQ9, ZNF440, LPCAT1, UPK1B, LAIR2, CDS1, IL17B, ENTPD6, LVRN, MATN2, FBXL7, NLGN1, RNF217, PLBD1, FIS1, FLT1, STAB2, ATP13A4, LYRM7, CHML, STC2, WBP1L, KLF8, PPARG, CD9, KDELR2, EPB41L3, CRKL, UGCG, LRRC20, TIAM1, UBL3, SARM1, NOG, ADAM9, FERMT1, PLK2, NRIP1, CNGA2, MMP19, FGFR1OP2, EBP, RNF19B, IL17RE, CEP68, NRN1, CHIC2, LRRC32, DAPP1, SSH2, CYB5R1, RPL8, ARHGAP12, TACSTD2, EGLN3, PATJ, EEF2, ARRDC3, FSTL3, HMGB3, RPS27L, SVIL, ARHGDIB, KANK4, GPAT3, TSPAN9, UBTD2, SEC31B, PTN, DSP, ROR1, FGFR2, DCXR, ITPK1, DAW1, HS3ST3A1, ADAM19, PIPOX, HTRA4, LHX9, LSR, SH3BP4, ACSL3, MAPK1IP1L, GYS1, CDC42EP1, TRIM21, TEAD1, OXSR1, GLIPR1, DSC3, ZNF114, WWC3, FSTL1, ARL4C, CXCR6, EFNA1, G2E3, HMOX1, CTAG2, FASN, ZNF644, EPB41L2, HAS2, PRPSAP1, ASPH, MYOF, MME, TRIML2, DSC2, QSOX1, ADAM20, SEPTIN7, TSPAN13, SNAI2, TRIB1, CCL20, CNEP1R1, FTSJ1, CXCL8, SCEL, SYT8, PORCN, TES, DOCK3, STAC3, BMPER, MXI1, ZNF254, TGIF1, ARMC10, CLNK, TTC22, HNRNPC, WSB2, MPZL1, ARHGEF6, RCC2, DSEL, PGAP1, NOS3, JUP, LTBP1, JPT1, SASH1, ALOX5
